Source: Rummagene, which extracts columns of genes from supplementary tables. Genes are given as human symbols even where the study used another organism, and not in the table's order.

Genes (9): AFP, IL6, MUC16, FGFR3, MUC1, CYCS, EGFR, IL2, HNRNPA1
Column: cancers-14-01867.nxml--Biomarker_Abbreviation
Caption: the best examples of each biorecognition technology considering the detection limit are shown in **Table 6**  Applications of biorecognition engineering technologies in cancer biosensors from Web of Science from 2019 to 2021 (up to 10 December 2021)AFPCA125CEACYCEGFRFGFR3IL-2IL-6MUC1HNRNPA1PSAVEGF165GPC1 mRNAmiRNA-21 and MUC1miRNAs

Paper: PMC9030888
